Paper: PMC7189997
Source: Rummagene, which extracts columns of genes from supplementary tables. Genes are given as human symbols even where the study used another organism, and not in the table's order.

Column: ACEL-19-e13124-s001.docx-2-Gene_name
Caption: (see Experimental Procedures section). Summary characteristics of the study participants are reported in Table **S1**  Click here for additional data file
Genes (8): MRPL15 MRPL9 MRPL18 MTIF2 MRPL16 TUFM OXA1L GADD45GIP1

Column: ACEL-19-e13124.nxml--Gene_name
Caption: (smaller τPCr). Many of these proteins were components of complex I, including NADH dehydrogenase **1**  List of proteins that are significantly (p < .05) associated with smaller τPCr and identified in complex I (CI) and the electron transport chain (ETC). These proteins localize in mitochondria (M) and mitochondrial inner membrane (MIM)NDUFAF1COX6CNDUFB8MT‐ND1NDUFS4NDUFA3MT‐ND5NDUFA7NDUFA13MT‐CO2NDUFB7UQCRH
Genes (9): COX6C UQCRH NDUFA13 NDUFB8 NDUFB7 NDUFA3 NDUFA7 NDUFAF1 NDUFS4
